Paper: PMC4469461
Gene lists read by software from the paper's tables and supplementary files (Rummagene). Names were converted to human gene symbols, whatever the organism studied; row order is not kept.

Column: pmed.1001841.s014.xlsx-Ark1-Gene
Caption: education [21]. We show the SNPs and their associations with their relative traits in **S1 Table**  SNPs associated with putative Alzheimer disease risk factors.SNPs included in each risk score, their associations estimated by the relevant consortium, and their association with AD (IGAP [12]). Proxies are marked by an asterix in the leftmost column. The effect allele frequency was based on data from the EPIC-InterAct study [26]. Double asterisks indicate that frequency information was not available in the EPIC-InterAct study, and were obtained from European 1000 Genomes samples.(XLSX)  Click here for additional data file
Genes (231): GALNT2 LDLRAP1 LYPLAL1 PLEC CMTM6 PDX1 ZNF652 SETD2 IRF2BP2 THADA TP53INP1 NAT2 QPCTL ANGPTL1 COBLL1 BRAP CDKAL1 WFS1 PDGFC OR4C46 SPTLC3 ST3GAL4 HNF4A GLS2 SLC2A2 ARAP1 FRK HPR MTIF3 TCF7L2 DGKB LRPAP1 TNNI3K SNX5 GSK3B WARS1 P2RX2 LDLR ANK1 AMT STARD3 GIPR BCAR1 GPAM ATP2B1 CSNK1G3 GOSR2 PLA2G6 MC4R SOX17 ANGPTL8 ANGPTL4 ZBED3 LCAT ANGPTL3 NOTCH2 EVI5 MTMR3 PLCE1 NYNRIN IKZF1 HMGCR CYP26A1 BDNF PROX1 CYP2A6 KCNK17 TFAP2B PHLDB1 TRPS1 GCKR G6PC2 LILRA3 PLEKHA7 BRCA2 UBASH3B HBS1L ELP1 SMIM20 INSIG2 KCNQ1 DNLZ PINX1 VLDLR SEC16B FAM117B TLE1 TRIB1 ACAD11 CYP7A1 PPARG SBNO1 ZNF664 MTARC1 HAS1 KLHL8 SLC30A8 GCK CADM2 GRB14 JAZF1 RSPO3 MTCH2 MPP3 KCNJ11 PDE3A SH2B3 PPP1R3B LRP1 AKR1C4 ADM APOB TOM1 LIPC CPS1 RAF1 HMG20A UBE2E2 ABO STAB1 ABCA1 UBE2L3 LRRN2 KAT5 PXK HFE CHRNA3 MADD PGS1 PLTP PRC1 APOA1 CTF1 ASAP3 HMGA2 LINGO2 DNAH11 MOV10 LACTB JMJD1C TTC39B ADRA2A FOXA2 TIMD4 SPTY2D1 AMPD3 EBF1 FADS1 NUDT3 UGT1A1 NPC1L1 FAM13A RBM5 OSBPL7 ANKRD55 CITED2 VEGFA SPRY2 CILP2 PCSK1 JAG1 RREB1 MVK MYLIP ADH5 INSR ILRUN GPR146 TMEM176A TYW1B LPA BCL11A CABCOCO1 PCSK9 LPL FN1 CRY2 CETP LIPG SCARB1 IRS1 KL ZNF648 PPARA CCND2 TOP1 FRMD5 CAPN3 ZMIZ1 TLE4 SORT1 MET APOE ZFAND6 SLC39A8 IGF2BP2 KLHL42 GRB10 MAP2K5 PABPC4 DLG4 LRP4 ARL15 MSL2 PEPD ABCA8 SH2B1 ADAMTS9 MAFB HNF1A ADCY5 NRXN3 SNX13 ABCB11 PDXDC1 FTO MAP3K1 EHBP1 MTNR1B MECOM ATG7 GLIS3 FAIM2 KLF14 MLXIPL ERGIC3 DAGLB CDKN2B RAB3GAP1 CMIP FGF5
